Gene lists read by software from the paper's tables and supplementary files (Rummagene). Names were converted to human gene symbols, whatever the organism studied; row order is not kept.

Genes (29): ARSD, AGK, TSPOAP1, NDUFAB1, GDE1, EPHX2, CYP51A1, PON1, ACAT1, LPAR2, MTMR7, ALDH3B1, HADHA, B3GNT4, SRD5A3, CYP2D6, PEMT, SOAT1, ST6GALNAC4, ACSM3, ACAA1, A4GALT, SLC27A6, GAL3ST1, MBOAT2, SLC27A5, CPT1A, STAT3, NFYA
Column: Table_2.xlsx-Sheet1-ACAA1
Caption: database, and 22 LMRG sets from the REACTOME database after removing overlapping genes ( **Table S2**)  Click here for additional data file

Genes (30): AKR1C4, CYP51A1, CYP2J2, SGPP2, CPT1C, PLA2G15, ACADVL, CHUK, PLPPR2, GPAM, DECR1, ALOX5, SLC27A4, GDE1, B3GNT2, STARD3NL, OSBPL5, ARSD, MSMO1, ST6GALNAC3, ACOT8, SLC27A1, LSS, HEXB, AACS, B3GALT5, SPHK2, PNPLA6, CYP2E1, ACSM3
Column: Table_2.xlsx-Sheet1-ACAA2
Caption: database, and 22 LMRG sets from the REACTOME database after removing overlapping genes ( **Table S2**)  Click here for additional data file

Genes (33): GALC, LIPG, GLB1, GLA, AKR1B1, SORBS1, PON1, ST6GALNAC6, ABCD1, PLPPR5, LCN9, HEXB, IDI1, ACADS, CYP4B1, GDPD3, DPEP1, CYP3A5, ST3GAL6, AGPAT4, ALOX5, GPD1, PLPP1, ACSS3, AGK, OXCT1, HADHA, ACADVL, SQLE, PTPN11, ACADL, MTMR7, CREBBP
Column: Table_2.xlsx-Sheet1-ACADL
Caption: database, and 22 LMRG sets from the REACTOME database after removing overlapping genes ( **Table S2**)  Click here for additional data file

Genes (32): HSD17B2, ALDH1B1, CYP4A22, DGKZ, FUT9, EBP, FDFT1, HADHA, ARSF, MBTPS2, ACADM, B4GALT1, B4GALNT1, ALDH3A2, MLYCD, GALC, TSPOAP1, PNPLA7, HSD3B2, PLPPR4, TBXAS1, NDUFAB1, PIK3C2A, LCN1, ACADL, PPARGC1A, GPD1L, DGAT2, CYP4A11, HMGCL, CROT, ACSS3
Column: Table_2.xlsx-Sheet1-ACADM
Caption: database, and 22 LMRG sets from the REACTOME database after removing overlapping genes ( **Table S2**)  Click here for additional data file

Genes (33): CYP4A11, ELOVL5, ACOT7, NFYC, S1PR4, GDPD1, PTGS2, SQLE, ACER3, ARSF, HSD17B14, HMGCS2, CYP2J2, SLC27A4, HADHB, DGKE, B3GNT5, GLB1, EHHADH, CYP51A1, MECR, LPGAT1, ST3GAL2, NPY, CYP4F11, OSBPL5, PLA2G10, CTSA, ACSM3, UGT2B28, SGMS2, HMGCL, ACADSB
Column: Table_2.xlsx-Sheet1-ACOT8
Caption: database, and 22 LMRG sets from the REACTOME database after removing overlapping genes ( **Table S2**)  Click here for additional data file

Genes (33): ST6GALNAC5, GGT1, STARD3NL, AGPAT4, SLC44A1, PTGS1, GBA2, HMGCS2, GDPD5, MCAT, HSD3B1, ECI1, TNF, DHCR7, IDI1, FUT9, CYP4F22, ACADM, ALOX5, GBGT1, SPTLC1, TSPO, HMGCLL1, PLPPR3, LCN15, ACADL, DGKD, GPAM, SC5D, HSD17B4, CREBBP, SPHK2, GBA1
Column: Table_2.xlsx-Sheet1-ACOX1
Caption: database, and 22 LMRG sets from the REACTOME database after removing overlapping genes ( **Table S2**)  Click here for additional data file

Genes (33): BDH1, ALDH2, PNPLA6, PLA2G3, SLC2A4, MBTPS2, MBOAT2, PLPPR1, ACADS, GGT5, COMT, LHB, ENPP6, FUT7, CYP4F2, MVK, TSPOAP1, SPHK2, SREBF1, CTSA, APOA2, CERS4, CYP27B1, ST3GAL1, DGKH, DPEP1, ACOX1, CHAT, LCN12, HMGCLL1, SLC33A1, ARSA, DECR1
Column: Table_2.xlsx-Sheet1-ACSL1
Caption: database, and 22 LMRG sets from the REACTOME database after removing overlapping genes ( **Table S2**)  Click here for additional data file

Genes (31): CERK, BDH1, CYP4F12, NEU2, SPTLC2, CD36, PI4K2B, FUT2, CSNK2A2, S1PR1, ACOT4, ACADM, GGT1, AKR1C3, ECHS1, HMGCS1, MBOAT1, ACAD10, DHCR24, APOD, MBOAT7, PON1, ACACB, FUT6, SULT2B1, ST3GAL5, TBXAS1, NR1H4, PLPP1, HSD17B1, BDH2
Column: Table_2.xlsx-Sheet1-ALDH3A2
Caption: database, and 22 LMRG sets from the REACTOME database after removing overlapping genes ( **Table S2**)  Click here for additional data file

Genes (30): SLC2A1, GK, PTGIS, ACOT13, HMGCR, FADS2, MGLL, ECI2, FDFT1, VAPA, BDH2, CHAT, FUT5, GBA2, ST3GAL2, CROT, CYP4A11, CYP4F8, ABCC1, FUT1, CYP24A1, PLPP3, LPAR3, ACAA1, POMC, CYP3A4, HADHB, HSD17B7, STS, INPP4A
Column: Table_2.xlsx-Sheet1-CCDC58
Caption: database, and 22 LMRG sets from the REACTOME database after removing overlapping genes ( **Table S2**)  Click here for additional data file

Genes (30): DGAT2, HADH, CYP46A1, NEU1, ST3GAL1, ALOX12B, FA2H, SMARCD3, DHCR24, LPCAT1, HSD11B1, PCCB, PON3, PIK3CB, ALDH3A2, S1PR5, PLD1, MSMO1, FUT4, ACAT2, CYP4F3, GLA, ABCB4, HEXB, ACOT6, CYP7A1, ELOVL1, MTOR, APOA1, OXCT2
Column: Table_2.xlsx-Sheet1-CPT2
Caption: database, and 22 LMRG sets from the REACTOME database after removing overlapping genes ( **Table S2**)  Click here for additional data file

Genes (29): ACER2, HEXB, CYP4F2, FUT3, GDE1, SRD5A3, SMPD3, ACADVL, CYP4A11, ACSM6, ACSL4, NAGA, DECR2, CYP11A1, ACER3, NCOA1, STARD7, LPAR5, PRKD2, FDFT1, PLEKHA5, PTDSS1, ACADL, PON2, ADIPOR2, GK2, ACAT2, MSMO1, CYP7A1
Column: Table_2.xlsx-Sheet1-CYP4A11
Caption: database, and 22 LMRG sets from the REACTOME database after removing overlapping genes ( **Table S2**)  Click here for additional data file

Genes (25): ASAH1, GLA, ACAT1, FUT2, MECR, SLC27A1, ACHE, PRKAG2, ST8SIA1, SCD, ALDH3A2, HADHA, OSBP, SC5D, UGCG, HSD17B3, AKR1C3, DGAT2, PTGR1, NFYC, SPTLC1, HSD17B7, CYP2B6, LPAR1, CYP2C18
Column: Table_2.xlsx-Sheet1-DECR1
Caption: database, and 22 LMRG sets from the REACTOME database after removing overlapping genes ( **Table S2**)  Click here for additional data file

Genes (27): ACADVL, HSD11B2, DEGS2, S1PR3, AGK, LBR, ALDH7A1, LIPA, ACADM, CERT1, CERS4, ACAA2, PTGES2, B3GALT4, PTGDS, PLA2G3, SCD, MTMR1, CYP2F1, SEC23A, FUT1, B3GALNT1, ACSL6, STARD3, IDI1, CPNE3, ARSB
Column: Table_2.xlsx-Sheet1-ECH1
Caption: database, and 22 LMRG sets from the REACTOME database after removing overlapping genes ( **Table S2**)  Click here for additional data file

Genes (26): CGA, CYP2A13, ACOT2, PRKD3, ALOX15B, ALDH3B1, OSBPL3, PLA2G10, SULT1E1, TBL1X, ST8SIA5, NEU2, DDHD2, CEL, HADH, ALOX12, DGKZ, HEXA, AGK, CYP8B1, EBP, S1PR2, ARSA, PTGS2, POMC, B4GAT1
Column: Table_2.xlsx-Sheet1-ECI1
Caption: database, and 22 LMRG sets from the REACTOME database after removing overlapping genes ( **Table S2**)  Click here for additional data file

Genes (25): FDX1, TKFC, HSD11B1, SLC44A1, HADHB, NSDHL, ETNK1, TM7SF2, ESYT2, CYP2A7, HACD3, CERK, SPHK1, ALOX15, UCP1, ACHE, KDSR, SREBF1, PTGES3, ACADS, HEXA, SQLE, MAPK9, GCNT2, ARSD
Column: Table_2.xlsx-Sheet1-ELOVL5
Caption: database, and 22 LMRG sets from the REACTOME database after removing overlapping genes ( **Table S2**)  Click here for additional data file

Genes (23): ORMDL2, IDI2, AGPAT3, LTA4H, PGS1, SPTLC2, KPNB1, ABCB11, MAPK10, ACACB, PNPLA4, SUMF2, SGPL1, HADHA, DGKE, B3GNT3, CHAT, NSDHL, CYP19A1, ACOT9, DBI, JMJD7-PLA2G4B, HSD17B2
Column: Table_2.xlsx-Sheet1-FABP1
Caption: database, and 22 LMRG sets from the REACTOME database after removing overlapping genes ( **Table S2**)  Click here for additional data file

Genes (23): DGKD, SOAT2, MCEE, TM7SF2, AWAT2, HADHA, LPCAT2, PLA2G4A, B3GALT5, VAPB, VAPA, ACACB, NR1H3, HSD17B3, CSNK2A2, PRKCQ, NEU3, SC5D, PLA2G6, B4GALNT1, MED24, CYP11A1, CYP4A22
Column: Table_2.xlsx-Sheet1-FABP2
Caption: database, and 22 LMRG sets from the REACTOME database after removing overlapping genes ( **Table S2**)  Click here for additional data file

Genes (22): MGLL, ADH7, STS, MVK, OSBPL6, ACOX3, SMPD4, RXRB, ECHS1, FAAH, GGPS1, STARD3NL, PLA2G2E, CYP21A2, PCYT1A, ABO, SGPP1, SMPD2, AGPAT4, CRLS1, ACSL6, SRD5A1
Column: Table_2.xlsx-Sheet1-HADH
Caption: database, and 22 LMRG sets from the REACTOME database after removing overlapping genes ( **Table S2**)  Click here for additional data file

Genes (22): PTGS1, DGKH, STAR, FDFT1, HSD17B1, B4GALT3, ORMDL1, LSS, ABHD5, HMGCS1, ME1, SMPD4, HADHB, GLA, EPHX2, PITPNM2, AKR1B1, SGMS1, PLD1, RXRG, PLA2G10, ADH6
Column: Table_2.xlsx-Sheet1-HIBCH
Caption: database, and 22 LMRG sets from the REACTOME database after removing overlapping genes ( **Table S2**)  Click here for additional data file

Genes (22): SMPD3, JMJD7-PLA2G4B, PLA2G2A, HADH, PIK3C3, OSBPL8, CYP17A1, PNLIPRP2, PTGIS, HMGCR, PIK3C2A, ALDH3B2, ACER3, FDPS, GLTP, MMP1, LRP2, CYP19A1, CRAT, IKBKB, ACSL6, B4GALT2
Column: Table_2.xlsx-Sheet1-HMGCL
Caption: database, and 22 LMRG sets from the REACTOME database after removing overlapping genes ( **Table S2**)  Click here for additional data file

Genes (22): SYNJ2, FA2H, SEC24A, SMARCD3, MBTPS2, HSD17B12, PRKAG3, CSNK1G2, ACOT7, CYP17A1, ST3GAL4, PNLIPRP1, ESYT1, ADH1B, CHPT1, PMVK, ALOX5AP, GK, PCTP, CERK, PLA2G4A, PITPNM3
Column: Table_2.xlsx-Sheet1-HSD17B11
Caption: database, and 22 LMRG sets from the REACTOME database after removing overlapping genes ( **Table S2**)  Click here for additional data file

Genes (22): CYP11B1, SLC27A5, ARSG, PLA2G3, PNLIP, PLA2G5, SMPD2, STARD7, ADH1C, RXRA, B4GALT4, GK2, SCD, NR1H4, MVD, ASAH1, CYP11B2, CYP2J2, SCAP, MMUT, CERS5, MBOAT1
Column: Table_2.xlsx-Sheet1-IDH1
Caption: database, and 22 LMRG sets from the REACTOME database after removing overlapping genes ( **Table S2**)  Click here for additional data file

Genes (22): PRKD2, ENPP7, TNFRSF1B, SLCO1A2, PTGS2, CHKB, GPAM, APOA5, CYP11B1, PLPP2, CYP1B1, DGAT1, ELOVL5, MMAA, TECR, SUMF1, DHCR7, ADH4, ST3GAL3, PLA2G6, HADHA, FDXR
Column: Table_2.xlsx-Sheet1-ME1
Caption: database, and 22 LMRG sets from the REACTOME database after removing overlapping genes ( **Table S2**)  Click here for additional data file

Genes (22): ADIPOR1, UGCG, ECHS1, NCOA1, PLA2G12B, GGT5, DBI, RXRB, DEGS1, CYP2C9, ARV1, B3GALT2, STARD4, ALOX5, CPNE3, NFYB, CERS2, PNPLA3, GLYCTK, HSD17B6, OSBP, PLA2G2E
Column: Table_2.xlsx-Sheet1-MGLL
Caption: database, and 22 LMRG sets from the REACTOME database after removing overlapping genes ( **Table S2**)  Click here for additional data file

Genes (22): THEM4, STARD6, PLPP6, PTGS1, HSD17B7, RXRG, CYP2C8, CERT1, LPL, DEGS1, PLA2G10, DPEP1, GGT1, ADH5, ARSL, B3GALT1, AKT1, AKR1B1, SGPP1, ABHD4, INSIG2, DDHD2
Column: Table_2.xlsx-Sheet1-MLYCD
Caption: database, and 22 LMRG sets from the REACTOME database after removing overlapping genes ( **Table S2**)  Click here for additional data file

Genes (21): MED1, PLA2G4B, DDHD1, HSD11B2, PLTP, ARSB, AKT2, UGT2B11, MTMR2, HSD17B2, LPCAT3, ST8SIA1, NEU4, PTGR2, CERS3, SLC25A1, ALDH1B1, ALDH9A1, ESYT3, AGPS, ACOT11
Column: Table_2.xlsx-Sheet1-PCBD1
Caption: database, and 22 LMRG sets from the REACTOME database after removing overlapping genes ( **Table S2**)  Click here for additional data file

Genes (20): PLA2G2A, CYP1A1, GLA, PLA2G2F, HELZ2, UGT2A3, TNFRSF1A, ACSF2, ACHE, NEU2, MCAT, SAMD8, CPNE6, CYP11B2, DGKQ, HSD17B14, NEU3, PDPK1, ALDH3A2, CYP24A1
Column: Table_2.xlsx-Sheet1-RETSAT
Caption: database, and 22 LMRG sets from the REACTOME database after removing overlapping genes ( **Table S2**)  Click here for additional data file

Genes (20): PGS1, ETNK2, JAK2, PRKD3, ALDH2, RAN, ALOX12, HSD17B11, CYP1A2, UGT1A4, SLC25A17, GLB1L, ACER1, CSNK2A1, PLPP3, ACAA2, SCD, OSBPL5, RXRA, ACSL5
Column: Table_2.xlsx-Sheet1-S100A10
Caption: database, and 22 LMRG sets from the REACTOME database after removing overlapping genes ( **Table S2**)  Click here for additional data file

Genes (20): ECI1, ADH1A, ILK, CYP2C9, SGPP2, HSD3B7, ARSK, ALAS1, PLA2G4A, CDS2, CYP3A7, DGKB, LPCAT2, TGS1, ACOT8, LEPR, PLPP1, HSD3B1, DPEP3, ESYT2
Column: Table_2.xlsx-Sheet1-SUCLG1
Caption: database, and 22 LMRG sets from the REACTOME database after removing overlapping genes ( **Table S2**)  Click here for additional data file

Genes (20): ABCD1, TSPO, APOC3, HSD3B2, AKT3, ACOT12, SEC24B, CRLS1, EHHADH, SMPD1, LPIN2, CYP4B1, UGT1A1, PLA2G5, KDSR, NR1H3, ASAH1, GPX7, PPM1L, DGKG
Column: Table_2.xlsx-Sheet1-VNN1
Caption: database, and 22 LMRG sets from the REACTOME database after removing overlapping genes ( **Table S2**)  Click here for additional data file

Genes (19): UGT1A3, GPX6, PITPNM2, ACOX2, GCDH, MLYCD, AGPAT4, LGMN, SGMS2, AKR1B15, NCOA2, PTGES2, ORMDL2, B3GALNT1, PLA2G12B, AKR1A1, ACSM6, CPT1B, PLPP2
Column: Table_2.xlsx-Sheet1-EHHADH
Caption: database, and 22 LMRG sets from the REACTOME database after removing overlapping genes ( **Table S2**)  Click here for additional data file

Genes (20): ALDH7A1, VAPB, PTGES, DGKA, MBTPS1, PCYT1B, SLC10A1, PLA2G4B, ACOX3, SPTSSA, LEP, CYP21A2, PCCA, CYP2C19, OSBPL8, ABCC1, GLB1, PNPLA6, UGT1A10, SMPD1
Column: Table_2.xlsx-Sheet1-ALDH9A1
Caption: database, and 22 LMRG sets from the REACTOME database after removing overlapping genes ( **Table S2**)  Click here for additional data file

Genes (20): SEC23A, CYP2C8, ACOX3, FDX2, ACBD7, UGT8, SGPP1, CYP27A1, UGT1A8, ACSBG1, B4GALT6, CYP2U1, PLPP3, PTDSS2, PITPNM3, CARM1, ACACB, PLA2G15, CYP46A1, SGPL1
Column: Table_2.xlsx-Sheet1-HADHB
Caption: database, and 22 LMRG sets from the REACTOME database after removing overlapping genes ( **Table S2**)  Click here for additional data file

Genes (20): ORMDL1, SPTLC2, GBA1, ACSL1, DECR1, CDIPT, CBR1, SRD5A2, ACOT8, NFKB1, OLR1, PI4K2B, ACOT1, LIPC, PRXL2B, PLA2G3, ACER1, PLA2G2F, TM7SF2, UGT1A7
Column: Table_2.xlsx-Sheet1-ECHS1
Caption: database, and 22 LMRG sets from the REACTOME database after removing overlapping genes ( **Table S2**)  Click here for additional data file

Genes (19): SEC24D, SUMF2, SPTLC1, PLD3, TBL1X, NFKBIB, PCYT2, INPP4A, SBF1, ACAA1, PON3, CBR1, DGKI, UGT1A6, THEM5, ARSJ, CPT2, CYP2B6, DEGS2
Column: Table_2.xlsx-Sheet1-ACADS
Caption: database, and 22 LMRG sets from the REACTOME database after removing overlapping genes ( **Table S2**)  Click here for additional data file

Genes (19): UBE2I, SAR1B, ALDH3B2, NFKBIA, PLA2G4C, ACAA1, CBR3, PON2, UGT1A5, SMPD3, MED17, CHKB, LCLAT1, ALOX15, CDS1, CPT2, ACBD6, ENPP7, ORMDL3
Column: Table_2.xlsx-Sheet1-CA2
Caption: database, and 22 LMRG sets from the REACTOME database after removing overlapping genes ( **Table S2**)  Click here for additional data file

Genes (18): KDSR, ACAD11, CERS6, CYP4A22, CSNK1G2, HEXB, HSD17B8, SQLE, ARSI, PTPMT1, NFKBIE, CPT1B, PRKAG2, MTMR3, GGPS1, CYP2U1, GPAT3, AGPAT3
Column: Table_2.xlsx-Sheet1-HSD17B10
Caption: database, and 22 LMRG sets from the REACTOME database after removing overlapping genes ( **Table S2**)  Click here for additional data file

Genes (18): AGPAT4, ANGPTL4, UGT8, LSS, PIK3CB, PITPNM1, B4GALNT1, LHB, PNPLA3, MAPKAPK2, IKBKG, ACOX1, MGLL, AKR1C2, PLA2G1B, SPTLC3, PTGR1, ASAH2
Column: Table_2.xlsx-Sheet1-ALDH1A1
Caption: database, and 22 LMRG sets from the REACTOME database after removing overlapping genes ( **Table S2**)  Click here for additional data file

Genes (18): HPGDS, PTGDS, MAPK8, SPHK1, LTA4H, ABHD4, ASAH2, SMPD2, PIAS4, GPAT4, GM2A, CHKA, PGS1, SLC27A2, FDPS, ECI2, AKR1C1, PLEKHA5
Column: Table_2.xlsx-Sheet1-ACADVL
Caption: database, and 22 LMRG sets from the REACTOME database after removing overlapping genes ( **Table S2**)  Click here for additional data file

Genes (17): PSAP, SMPD4, CHPT1, DDHD1, CPT1A, PTGES, LPL, PHYH, ECI1, HPGD, PMVK, CYP1A1, ALDH9A1, CUBN, ACER2, LYPLA1, MSMO1
Column: Table_2.xlsx-Sheet1-HSD17B4
Caption: database, and 22 LMRG sets from the REACTOME database after removing overlapping genes ( **Table S2**)  Click here for additional data file

Genes (17): FAAH2, CPNE6, THRAP3, ALDH3A2, PRKD1, KPNB1, FABP1, NEU4, ACBD5, LPCAT3, PCK2, GPX5, GLTP, MVD, CYP1B1, ACSL3, PLA2G1B
Column: Table_2.xlsx-Sheet1-CA4
Caption: database, and 22 LMRG sets from the REACTOME database after removing overlapping genes ( **Table S2**)  Click here for additional data file

Genes (17): HSD17B1, STS, CPT1A, CSNK2A1, CERS5, NEU1, ACSL4, SPTSSB, CYP2C19, PNPLA3, ADPRM, CPT1C, GALC, ALOX12, BCHE, GPX1, FASN
Column: Table_2.xlsx-Sheet1-ADH1C
Caption: database, and 22 LMRG sets from the REACTOME database after removing overlapping genes ( **Table S2**)  Click here for additional data file

Genes (16): PLPP1, PCK2, ELOVL6, SGMS1, DPEP2, PCK1, UGT2A1, TBXAS1, ARSH, ESYT1, CDIPT, CYP4A22, CPT1A, CDS2, ABCC3, GPD2
Column: Table_2.xlsx-Sheet1-ADH7
Caption: database, and 22 LMRG sets from the REACTOME database after removing overlapping genes ( **Table S2**)  Click here for additional data file

Genes (16): HEXA, GPX4, LPIN2, ACAA1, PLA2G4A, DGKQ, CERS1, FABP4, GPX2, DHCR7, SC5D, SRD5A2, ARSG, RELA, PTGES3, PLPP2
Column: Table_2.xlsx-Sheet1-PTS
Caption: database, and 22 LMRG sets from the REACTOME database after removing overlapping genes ( **Table S2**)  Click here for additional data file

Genes (15): BMX, GNPAT, OSBP, CPTP, AGPAT1, PLPP2, GPX3, CDS2, CYP4F11, SEC24C, STK11, SRD5A1, CPT1C, LTA4H, ARSF
Column: Table_2.xlsx-Sheet1-MAOA
Caption: database, and 22 LMRG sets from the REACTOME database after removing overlapping genes ( **Table S2**)  Click here for additional data file

Genes (14): MVK, PPARA, CYP3A43, PLA2G2D, FABP2, DGKB, MTMR8, CHD9, AGPAT2, ACAD10, GPX4, CYP4F22, CERS2, DGAT2
Column: Table_2.xlsx-Sheet1-HAO2
Caption: database, and 22 LMRG sets from the REACTOME database after removing overlapping genes ( **Table S2**)  Click here for additional data file

Genes (13): DEGS1, DGKG, TBL1XR1, CEL, CYP7B1, TRAF2, PPARD, GPAM, CYP27B1, GPX2, SPHK2, PCK1, CYP4F3
Column: Table_2.xlsx-Sheet1-HSD17B7
Caption: database, and 22 LMRG sets from the REACTOME database after removing overlapping genes ( **Table S2**)  Click here for additional data file

Genes (14): MED29, PLBD1, SCP2, UGT1A9, ACOT13, SUMF1, GPAT2, PLA2G4E, PLPP3, PRKAB2, SP1, PCYT1B, VDR, ALOXE3
Column: Table_2.xlsx-Sheet1-MCEE
Caption: database, and 22 LMRG sets from the REACTOME database after removing overlapping genes ( **Table S2**)  Click here for additional data file

Genes (14): PPARA, PRKAB1, LPGAT1, RXRA, UGCG, AKR1D1, ALOX12B, DGKA, GDPD3, LTC4S, AHRR, LIPF, SLCO1B3, EHHADH
Column: Table_2.xlsx-Sheet1-ACAT2
Caption: database, and 22 LMRG sets from the REACTOME database after removing overlapping genes ( **Table S2**)  Click here for additional data file

Genes (13): DGKI, HSD17B12, PLA2G12A, CERS3, VAC14, INSIG1, AQP7, PRKAA2, ALOX15B, HMGCS1, MTMR1, PCCB, GGT6
Column: Table_2.xlsx-Sheet1-AUH
Caption: database, and 22 LMRG sets from the REACTOME database after removing overlapping genes ( **Table S2**)  Click here for additional data file

Genes (13): PLIN1, MBOAT7, HMGCR, SAMD8, CYP8B1, PRKAA1, GGT7, PLA2G15, UGT2B10, PHOSPHO1, ACADL, PPARA, CTSA
Column: Table_2.xlsx-Sheet1-HPGD
Caption: database, and 22 LMRG sets from the REACTOME database after removing overlapping genes ( **Table S2**)  Click here for additional data file

Genes (13): SOCS3, UGT2B7, LCLAT1, GPCPD1, CDIPT, PECR, ARSL, FAR2, CYP4A22, CYP4F2, GGT5, MTF1, SEC24A
Column: Table_2.xlsx-Sheet1-FH
Caption: database, and 22 LMRG sets from the REACTOME database after removing overlapping genes ( **Table S2**)  Click here for additional data file

Genes (12): CYP4F8, SCP2, SCAP, TRADD, PLAAT1, FABP3, ME1, HPGDS, MTMR9, ESYT3, NCOA6, UGT2B4
Column: Table_2.xlsx-Sheet1-HMGCS2
Caption: database, and 22 LMRG sets from the REACTOME database after removing overlapping genes ( **Table S2**)  Click here for additional data file

Genes (13): UGT2B17, ACSL5, PLA2G5, NEU3, PLD3, CYP4F3, NFYC, MECR, GPAT3, SREBF2, PLA2G2C, POMC, FABP5
Column: Table_2.xlsx-Sheet1-ALAD
Caption: database, and 22 LMRG sets from the REACTOME database after removing overlapping genes ( **Table S2**)  Click here for additional data file

Genes (13): CYP4A11, FABP6, PLA2G4C, PTGDS, DHCR24, PLA2G4A, ELOVL1, ADIPOQ, UGT2B15, GNPAT, PLD2, ACACA, PLPP3
Column: Table_2.xlsx-Sheet1-GPD1
Caption: database, and 22 LMRG sets from the REACTOME database after removing overlapping genes ( **Table S2**)  Click here for additional data file

Genes (11): SGPP2, HAO2, AKR1C3, FABP7, LPCAT4, PLEKHA4, SLC44A2, IDI1, PLA2G2D, SCP2, G6PC2
Column: Table_2.xlsx-Sheet1-ACO2
Caption: database, and 22 LMRG sets from the REACTOME database after removing overlapping genes ( **Table S2**)  Click here for additional data file

Genes (11): LPIN3, ACSL5, AWAT1, PIK3R2, PLA2G4E, PLA2G12A, HSD11B1, IRS2, GLB1L, PLPP1, ACADM
Column: Table_2.xlsx-Sheet1-CBR1
Caption: database, and 22 LMRG sets from the REACTOME database after removing overlapping genes ( **Table S2**)  Click here for additional data file

Genes (11): TBXAS1, ACSL4, GPAT4, PIK3CG, PEMT, FAAH, LTC4S, ADIPOQ, PPM1L, ACSL1, OSBPL9
Column: Table_2.xlsx-Sheet1-GRHPR
Caption: database, and 22 LMRG sets from the REACTOME database after removing overlapping genes ( **Table S2**)  Click here for additional data file

Genes (10): ELOVL4, PLEKHA8, CHKA, SGMS2, PLAAT4, SLC27A6, GPX1, RORA, AGRP, GPAM
Column: Table_2.xlsx-Sheet1-ACOT2
Caption: database, and 22 LMRG sets from the REACTOME database after removing overlapping genes ( **Table S2**)  Click here for additional data file

Genes (9): ACOT2, PLAAT2, HMGCS2, PRKAG1, PLA2G10, ACAT2, PLPP1, ARSK, PIP5K1B
Column: Table_2.xlsx-Sheet1-G0S2
Caption: database, and 22 LMRG sets from the REACTOME database after removing overlapping genes ( **Table S2**)  Click here for additional data file

Genes (9): SPTSSA, SLC44A1, ELOVL3, NFYB, CEPT1, G6PC1, EHHADH, PLPP2, PLEKHA1
Column: Table_2.xlsx-Sheet1-MDH2
Caption: database, and 22 LMRG sets from the REACTOME database after removing overlapping genes ( **Table S2**)  Click here for additional data file

Genes (9): AKR1D1, LYPLA2, EPHX2, MTMR4, UBC, LPIN1, IRS1, GBA2, SGPL1
Column: Table_2.xlsx-Sheet1-HSP90AA1
Caption: database, and 22 LMRG sets from the REACTOME database after removing overlapping genes ( **Table S2**)  Click here for additional data file

Genes (9): CAMKK1, INPP4B, PNPLA8, PLA2G2C, SMPD1, PPARG, PTGIS, ACADS, CHAT
Column: Table_2.xlsx-Sheet1-BCKDHB
Caption: database, and 22 LMRG sets from the REACTOME database after removing overlapping genes ( **Table S2**)  Click here for additional data file

Genes (9): SLC44A5, SLC10A2, PPARD, ACER1, CSNK2A2, AGPAT1, PTPMT1, CAMKK2, ACOT9
Column: Table_2.xlsx-Sheet1-UROS
Caption: database, and 22 LMRG sets from the REACTOME database after removing overlapping genes ( **Table S2**)  Click here for additional data file

Genes (9): PLA2G2D, INSIG2, ACSL1, IRS4, PITPNM1, SELENOI, OSBPL3, DEGS2, ACSL3
Column: Table_2.xlsx-Sheet1-YWHAH
Caption: database, and 22 LMRG sets from the REACTOME database after removing overlapping genes ( **Table S2**)  Click here for additional data file

Genes (9): ACSL3, HADHB, MED1, PRKACA, LPCAT2, PTGIS, B3GALNT1, CHKA, SCD5
Column: Table_2.xlsx-Sheet1-LDHA
Caption: database, and 22 LMRG sets from the REACTOME database after removing overlapping genes ( **Table S2**)  Click here for additional data file

Genes (9): MCEE, PLA2G12A, CHPT1, ACSL4, ACOX1, SRD5A3, GPAT3, GLB1, ALDH3A2
Column: Table_2.xlsx-Sheet1-CRYZ
Caption: database, and 22 LMRG sets from the REACTOME database after removing overlapping genes ( **Table S2**)  Click here for additional data file

Genes (8): LPCAT3, SREBF1, HELZ2, ECHS1, ETNK1, ORMDL3, AGPAT2, ACSL3
Column: Table_2.xlsx-Sheet1-RDH16
Caption: database, and 22 LMRG sets from the REACTOME database after removing overlapping genes ( **Table S2**)  Click here for additional data file

Genes (8): PCTP, OSBPL2, CERS6, ACADVL, FIG4, ACSL4, PLD1, ACSBG2
Column: Table_2.xlsx-Sheet1-INMT
Caption: database, and 22 LMRG sets from the REACTOME database after removing overlapping genes ( **Table S2**)  Click here for additional data file

Genes (6): ABCB11, HSD17B3, BCHE, SLC44A3, SPTLC3, CHKB
Column: Table_2.xlsx-Sheet1-UGDH
Caption: database, and 22 LMRG sets from the REACTOME database after removing overlapping genes ( **Table S2**)  Click here for additional data file

Genes (7): UGT8, STARD3, PPT1, PIKFYVE, MBOAT2, PISD, PTGS2
Column: Table_2.xlsx-Sheet1-GSTZ1
Caption: database, and 22 LMRG sets from the REACTOME database after removing overlapping genes ( **Table S2**)  Click here for additional data file

Genes (7): MGLL, SPHK1, PLD2, HSD17B7, HACL1, ETNK2, GPD2
Column: Table_2.xlsx-Sheet1-IDH3B
Caption: database, and 22 LMRG sets from the REACTOME database after removing overlapping genes ( **Table S2**)  Click here for additional data file

Genes (7): PCYT1B, ACLY, OSBPL10, ACER2, RAN, HACD3, PLEKHA3
Column: Table_2.xlsx-Sheet1-MDH1
Caption: database, and 22 LMRG sets from the REACTOME database after removing overlapping genes ( **Table S2**)  Click here for additional data file

Paper: PMC10352658 (part 1 of 2)
